Paper: PMC8266876
Gene lists read by software from the paper's tables and supplementary files (Rummagene). Names were converted to human gene symbols, whatever the organism studied; row order is not kept.

Column: 41598_2021_Article_93766.nxml--Unnamed_0
Caption: 480 System, Roche Life Sciences. Primer sequences used for amplifications are shown in Table **1**  Primer sequences used for qPCRGAPDHSOX2NANOGPOU5F1CDX2PPARGKRT7TP63CGB3ERVW1HLAG
Genes (9): TP63 POU5F1 CDX2 SOX2 NANOG CGB3 GAPDH PPARG KRT7
